Paper: PMC9938055
Gene lists read by software from the paper's tables and supplementary files (Rummagene). Names were converted to human gene symbols, whatever the organism studied; row order is not kept.

Column: 40618_2022_1928_MOESM1_ESM.xlsx-antisense__sense-Gene
Caption: Supplementary file1 (XLSX 102 KB)
Genes (470): AATF ACIN1 ACP1 ACTA1 ACTB ACTL6A ACTN4 AGRN AHCTF1 AHNAK ALYREF AMOTL2 ANXA2 APOBEC3C ASF1A ASF1B ATP1B3 ATP5F1A ATP5F1B ATP5MG ATP5PO AURKAIP1 BAG2 BANF1 BAZ1B BCAS2 BIRC5 BLTP3A BOP1 BRIX1 BUB3 BUD13 C11orf98 C1orf35 CAAP1 CALR CALU CANX CAPG CAVIN1 CAVIN3 CBX3 CBX5 CCDC137 CCDC59 CCDC86 CDC42 CDC5L CDCA8 CEBPB CEBPD CHD3 CHTOP CIRBP CKAP4 CNBP CNPY2 COX7A2 CREM CSNK2A1 CSNK2B CSRP1 CTSA CTSB CTSZ DAXX DAZAP1 DBT DDX17 DDX27 DDX31 DDX5 DDX50 DDX54 DEK DNAJB11 DNAJC9 DNTTIP2 DYNLL1 DYTN EBNA1BP2 EEF1A1 EIF5A2 EIF6 ELAVL1 EMD ENO1 ENPP6 EPB41L2 ERH ETFA ETHE1 EXOSC4 FAU FIP1L1 FLNA FN1 FTH1 FTL FTSJ3 FUBP1 FUS G3BP1 GANAB GAPDH GAR1 GLS GLYR1 GNL3 GPATCH4 GPX1 GRWD1 H1-10 H1-2 H1-3 H1-4 H1-5 H2AC21 H2AX H2AZ2 H2BC13 H2BC21 H3-3B H4C1 HEXB HEXIM1 HLA-A HMG20A HMGB1 HNRNPA0 HNRNPA1 HNRNPA2B1 HNRNPA3 HNRNPC HNRNPD HNRNPF HNRNPH1 HNRNPH3 HNRNPK HNRNPL HNRNPM HNRNPU HP1BP3 HSP90B1 HSPA5 HSPA6 HSPA8 HSPA9 HSPB1 HSPD1 HSPE1 IDH3A IFNB1 IMP3 IMP4 INCENP ITGA3 JUN JUNB KHDRBS1 KHSRP KNOP1 KRI1 KRR1 LAMB1 LAMB3 LAMC1 LGALS1 LLPH LMNA LRRC59 LYAR MAGOHB MATR3 MBD1 MGME1 MICAL3 MKI67 MLLT11 MMRN2 MPG MPHOSPH10 MRPL13 MRPL14 MRPL15 MRPL23 MRPL24 MRPL28 MRPL30 MRPL33 MRPL41 MRPL44 MRPL46 MRPL47 MRPL49 MRPL50 MRPL55 MRPL9 MRPS14 MRPS18B MRPS22 MRPS23 MRPS25 MRPS26 MRPS28 MRPS5 MRPS6 MT-CO2 MYH9 MYL12A MYL6 NACA NGDN NHP2 NHSL3 NID2 NIFK NOL6 NOM1 NONO NOP10 NOP16 NOP53 NPM1 NPM3 NSA2 NUCLEOLIN NUDT21 NUSAP1 OLA1 P4HA1 P4HB PABPC1 PARP1 PAX8 PC PCBP1 PCBP2 PCBP3 PCNA PDCD7 PDIA3 PDIA6 PER3 PGAM5 PHB1 PHC2 PHF5A PML PNN POLR2C POLR2H POLR2J3 POP1 PPA2 PPAN PPIA PRDX1 PRDX3 PRP4K PRPF19 PRPF31 PRPF4 PRSS3 PSPC1 PTBP1 PTRH1 PURA PURB PWP1 RAB11A RAB2A RAB7A RAC1 RACGAP1 RAN RAP1B RBBP4 RBBP6 RBBP7 RBM14 RBM17 RBM3 RBM39 RBM4 RBM42 RBM45 RBM8A RBMS1 RBMX RCN1 RCN2 RHOB RIF1 RNF40 RNPS1 RPA1 RPA2 RPA3 RPF2 RPL10 RPL11 RPL12 RPL13 RPL13A RPL14 RPL17 RPL18 RPL18A RPL19 RPL21 RPL22 RPL22L1 RPL23 RPL23A RPL24 RPL26 RPL27 RPL27A RPL29 RPL3 RPL31 RPL32 RPL34 RPL35 RPL36 RPL36A RPL36AL RPL37 RPL38 RPL4 RPL5 RPL6 RPL7 RPL7A RPL8 RPLP1 RPLP2 RPP25L RPS12 RPS13 RPS14 RPS15 RPS15A RPS17 RPS18 RPS19 RPS2 RPS20 RPS21 RPS23 RPS24 RPS25 RPS26 RPS27A RPS3A RPS4X RPS6 RPS7 RPS8 RPS9 RPSA RRAS2 RRP15 RRP1B RRP36 RRP7A RRS1 RSL1D1 RSL24D1 RTRAF RUVBL1 S100A10 SAP18 SCAF1 SDAD1 SDCBP SELENOH SERBP1 SESN1 SET SETD1A SF1 SF3A1 SF3B1 SF3B2 SF3B4 SF3B6 SFPQ SKP1 SLC25A22 SLC3A2 SLIRP SLTM SMARCC2 SMARCE1 SMNDC1 SNRPA1 SNRPD2 SNRPD3 SNRPF SNU13 SNW1 SON SP140 SP140L SPARC SPOUT1 SQSTM1 SRP14 SRP68 SRP9 SRRM1 SRRM2 SRSF1 SRSF2 SRSF3 SRSF6 SRSF7 SRSF9 SSBP1 SSR1 SSR4 STK10 STOML2 SUB1 SURF6 SYNCRIP TAF15 TAF1D TCOF1 TFAM TGM2 THRAP3 TINAGL1 TMA16 TMPO TOMM20 TOMM22 TRIM28 TRMT10C TRMT112 TRPC5 TUBA1C TUBB TUBB2B TUBB4B TUBB8 TUFM TXNRD1 U2AF1 U2AF2 UQCR10 UQCRC1 USP36 UTP14A UTP23 UTP3 UTS2 VIM WDR12 WTAP XTBD1 YBX1 YBX3 YWHAZ ZC3H18 ZC3H4 ZNF236 ZNF865
